Paper: PMC8916644 (part 3 of 4)
Source: Rummagene, which extracts columns of genes from supplementary tables. Genes are given as human symbols even where the study used another organism, and not in the table's order.

Column: pone.0265189.s005.xlsx-Grey-Ensembl
Caption: of shared and contrast-specific genes. Complete results from differential expression analysis are given in **S1 File**  (XLSX)  Click here for additional data file
Genes (2487): A2M, A4GALT, AADAT, AAR2, AARSD1, AASDHPPT, AASS, ABCA3, ABCB4, ABCC8, ABCD1, ABCF3, ABCG5, ABCG8, ABHD12B, ABHD16A, ABI2, ABI3BP, ABLIM3, ABRAXAS1, ABRAXAS2, ABTB3, ACE, ACKR3, ACOT1, ACOT2, ACSL6, ACSM1, ACTR8, ADAMDEC1, ADAMTS12, ADAMTS19, ADAMTS5, ADAMTS7, ADAMTSL3, ADAMTSL4, ADAP2, ADAT1, ADCY1, ADCY7, ADGRA2, ADGRB3, ADGRF5, ADGRL3, ADH4, ADISSP, ADK, ADNP, ADNP2, AEBP1, AFAP1L1, AFAP1L2, AFF3, AFMID, AGAP3, AGBL5, AGK, AGO1, AGTPBP1, AHDC1, AIP, AK5, AK7, AKAP12, AKR1B15, AKT1S1, AKT3, ALDH1L1, ALDH3A1, ALDH5A1, ALG10B, ALG11, ALG12, ALG1L2, ALG6, ALG9, ALOX15B, ALOX5, ALPG, AMIGO1, AMIGO2, AMOTL1, AMPD1, AMPD3, AMPH, ANGEL1, ANK2, ANKHD1-EIF4EBP3, ANKRD13C, ANKRD13D, ANKRD29, ANKRD31, ANKRD39, ANKRD40, ANKRD45, ANKRD54, ANKS1B, ANO1, ANO2, ANTKMT, ANTXR1, ANXA13, AOX1, AP1M1, AP3B2, AP5S1, APBA2, APBB1, APEX2, APOLD1, APOO, AQP1, ARAF, ARAP3, ARFGAP1, ARFGEF2, ARHGAP10, ARHGAP20, ARHGAP28, ARHGAP31, ARHGAP32, ARHGEF10, ARHGEF17, ARHGEF18, ARHGEF25, ARHGEF33, ARHGEF38, ARHGEF5, ARID3A, ARIH1, ARL10, ARL11, ARL14, ARL16, ARL17A, ARL17B, ARL4D, ARL6, ARMC6, ARMCX6, ARMH1, ARMH4, ARNT2, ARPC4, ARPIN, ARRB2, ARRDC2, ARSD, ARSG, ARSK, ARSL, ARVCF, ARX, ASAH2, ASAH2B, ASAP1, ASIC1, ASIC2, ASMT, ASNS, ASTN2, ASXL2, ATF1, ATF2, ATF4, ATF7IP, ATG10, ATG12, ATL2, ATOH8, ATP10A, ATP11C, ATP13A1, ATP1A2, ATP2B4, ATP6V0A2, ATP6V0E2, ATP8B3, ATPSCKMT, ATXN1, ATXN1L, ATXN7L3B, AVEN, AXIN2, AXL, B3GALNT2, B3GLCT, B4GALT4, B4GALT7, B9D2, BACH2, BAG1, BAG4, BAIAP2, BAIAP2L1, BARX2, BBS10, BBS7, BCAS4, BCDIN3D, BCKDHA, BCKDK, BCL11B, BCL7C, BCO1, BCOR, BCORL1, BEND3, BEND5, BEST2, BICC1, BICD1, BICDL1, BIN2, BIVM, BLK, BLOC1S4, BLOC1S5, BLZF1, BMAL1, BMP4, BMP5, BMP6, BMP8A, BMPER, BMPR1A, BOC, BOD1, BOLA2B, BRI3, BRSK1, BRWD3, BSN, BST1, BTBD19, BTBD6, BTC, BTF3L4, BTG2, BTLA, BTNL9, BUD13, C11orf65, C11orf71, C11orf96, C12orf76, C15orf61, C15orf62, C16orf46, C17orf58, C17orf67, C17orf75, C18orf21, C19orf33, C19orf38, C1RL, C1S, C1orf116, C1orf162, C1orf226, C1orf50, C1orf54, C1orf74, C22orf39, C2CD2, C2orf15, C2orf72, C2orf76, C3orf38, C5orf24, C8orf33, C8orf58, C9orf40, C9orf43, C9orf72, CAAP1, CACHD1, CACNA1G, CACNA2D1, CACNA2D2, CACNA2D3, CALD1, CALHM2, CAMK1, CAMK4, CAMKMT, CAND2, CAP2, CAPNS2, CARD9, CARMIL3, CARNMT1, CASC3, CASKIN2, CASP9, CASR, CASTOR2, CAV1, CAV2, CBL, CBLL1, CBLN3, CBX8, CCDC102B, CCDC110, CCDC125, CCDC134, CCDC137, CCDC141, CCDC144A, CCDC163, CCDC32, CCDC40, CCDC77, CCDC80, CCDC88A, CCDC88C, CCDC91, CCL19, CCL4L2, CCM2, CCNB1IP1, CCND2, CCNK, CCPG1, CCT6B, CD14, CD163, CD163L1, CD200, CD226, CD34, CD36, CD72, CD84, CD8B, CD99, CDC16, CDC40, CDC42EP5, CDH6, CDK14, CDK16, CDK17, CDK5R1, CDK8, CDK9, CDKN1B, CDKN2A, CDKN2AIP, CDKN2D, CDPF1, CDX1, CDYL, CEACAM21, CEACAM3, CEACAM8, CECR2, CELF3, CEMIP2, CEP15, CEP57L1, CEP97, CERCAM, CERS4, CERS5, CERS6, CES1, CFAP210, CFAP53, CFAP54, CFAP91, CFAP92, CFH, CFP, CGNL1, CHCHD3, CHCHD6, CHD8, CHDH, CHIC2, CHL1, CHMP3, CHMP7, CHN1, CHORDC1, CHPF2, CHRD, CHRNA3, CHRNA7, CHRNB1, CHST11, CHST5, CHSY3, CHURC1, CIART, CIB2, CIC, CIDEB, CLBA1, CLCN5, CLCNKA, CLDN11, CLDN8, CLDND1, CLEC11A, CLEC18B, CLEC3B, CLEC4A, CLGN, CLIC2, CLIP1, CLMP, CLNK, CLSTN2, CLTCL1, CMC1, CMC2, CMIP, CMTM1, CNEP1R1, CNKSR2, CNOT2, CNTF, CNTNAP1, CNTNAP2, COG2, COG8, COIL, COL12A1, COL14A1, COL15A1, COL18A1, COL1A1, COL1A2, COL21A1, COL24A1, COL28A1, COL2A1, COL3A1, COL4A1, COL4A2, COL4A5, COL4A6, COL5A1, COL5A2, COL6A1, COL6A2, COL6A3, COL9A1, COLEC11, COMMD2, COMMD5, COPS5, COQ10A, COQ6, COQ7, CORO7, CP, CPA2, CPED1, CPO, CRB2, CRISPLD2, CRKL, CRLF3, CRTAM, CRYAB, CRYBG1, CRYBG3, CSGALNACT2, CSKMT, CSMD2, CSMD3, CSNK1G2, CSNK2A3, CSNK2B, CSPG4, CSTPP1, CTAGE15, CTAGE6, CTDSPL, CTH, CTNNA3, CTNNBIP1, CTNND2, CTSF, CTSK, CTSV, CUL5, CWC22, CXCR3, CXorf38, CYB561D1, CYB5D1, CYBB, CYBC1, CYFIP2, CYREN, CYRIA, CYTH3, CZIB, DAAM2, DAB2, DALRD3, DBN1, DBNL, DCAF11, DCAF16, DCAF8, DCBLD1, DCC, DCHS1, DCHS2, DCN, DCP1A, DCP2, DCTN5, DCUN1D3, DDB2, DDHD1, DDR2, DDRGK1, DDX19B, DDX3Y, DDX5, DDX50, DDX52, DDX59, DEF8, DEGS2, DENND2D, DENND3, DENND4A, DENND5A, DENND6A, DEPTOR, DESI2, DEXI, DFFA, DGKE, DGKG, DGUOK, DHRS4, DHX36, DHX58, DIP2B, DIP2C, DISC1, DLG1, DLG5, DLL4, DMC1, DMRT2, DMTN, DNAAF10, DNAAF2, DNAAF5, DNAAF9, DNAH11, DNAH12, DNAH9, DNAI3, DNAJA3, DNAJB5, DNAJC16, DNAJC22, DNAL4, DOCK10, DOK2, DOK3, DOK7, DOP1B, DPEP1, DPM2, DPP7, DPP8, DPY19L2, DPYD, DPYSL2, DPYSL3, DRC10, DRC3, DRG2, DSG1, DTD2, DTNA, DTNB, DTWD2, DTX2, DUS2, DUS4L, DUSP11, DUSP19, DUSP2, DUSP22, DUSP23, DUSP5, DUSP8, DXO, DYM, DYNC2H1, DZIP1, E2F2, E2F3, ECD, ECHDC3, ECM1, ECPAS, ECSIT, EDA2R, EEF1AKMT3, EFCAB11, EFCC1, EFEMP2, EFHB, EFHC2, EFNB1, EGF, EHBP1L1, EHD2, EHMT2, EIF1AY, EIF1B, EIF2B1, EIF2S3B, EIF3C, EIF3CL, EIF4A1, EIPR1, ELAC1, ELAPOR2, ELF3, ELMO1, ELOVL4, ELP3, ELP4, ELP5, ELP6, EMC2, EMID1, EML1, EML4, ENG, ENO2, ENTPD4, ENTPD8, ENTREP1, EOLA2, EPC2, EPHA4, EPHA7, EPHB6, EPM2A, EPOR, EPPK1, EPS15, ERAP2, ERCC4, ERCC8, EREG, ERF, ERG, ERI2, ERICH5, ERN1, ESAM, ESR2, ESRRG, ESYT3, ETFRF1, ETS1, ETV1, ETV6, EVC, EVI2A, EVI5L, EXOC2, EXOSC10, EXOSC3, EXOSC6, EXTL2, F10, F13A1, F2RL2, F8, FAH, FAM114A2, FAM117A, FAM120C, FAM131A, FAM13C, FAM149A, FAM151B, FAM161B, FAM171B, FAM219A, FAM222B, FAM228B, FAM234B, FAM3B, FAM43A, FAM50B, FAM53C, FAM86B1, FAM86B2, FANCF, FASTKD2, FASTKD5, FAT4, FAXDC2, FBLN1, FBLN2, FBLN5, FBLN7, FBN1, FBN2, FBXL15, FBXL18, FBXL2, FBXL7, FBXO11, FBXO21, FBXO28, FBXO30, FBXO32, FBXO34, FBXO41, FBXO9, FBXW9, FCAMR, FCMR, FCRL1, FCRL3, FDXACB1, FEM1A, FERMT2, FERRY3, FES, FGF9, FGFR1, FGFR1OP2, FHAD1, FHIP2A, FILIP1, FILIP1L, FITM2, FIZ1, FKBP14, FKBP5, FKBPL, FKRP, FKTN, FLAD1, FLNA, FLRT3, FLT4, FLYWCH2, FMN2, FMR1, FN3KRP, FNBP1L, FNDC3B, FNIP1, FNTB, FOSB, FOXA1, FOXC1, FOXD4L1, FOXD4L3, FOXF1, FOXF2, FOXJ2, FOXK1, FOXK2, FOXL1, FOXO1, FOXO3, FREM1, FRMD6, FRMD8, FRS2, FSTL3, FUT4, FUZ, FXN, FXR1, FXR2, FZD6, FZD7, G2E3, GABRB3, GABRR2, GAD1, GADD45G, GALNT4, GAR1, GARIN2, GAS2L1, GAS7, GASK1B, GATA3, GATD3, GBF1, GBGT1, GCOM1, GDAP1, GDF9, GDPD5, GEM, GEMIN7, GFPT2, GGACT, GGCX, GHDC, GID4, GIN1, GJC2, GLB1L, GLDC, GLI1, GLI2, GLIS2, GLMN, GLP2R, GLRA2, GLUD2, GMEB1, GMEB2, GMPR2, GNA12, GNAL, GNAO1, GNG7, GNL1, GNLY, GNMT, GNPDA2, GOLGA7B, GOLGA8B, GOLGA8H, GOLGA8K, GOLIM4, GOSR1, GP2, GPAM, GPAT2, GPAT4, GPBAR1, GPC6, GPD1, GPER1, GPHRB, GPKOW, GPR132, GPR137B, GPR137C, GPR143, GPR153, GPR155, GPR157, GPR161, GPR162, GPR171, GPR174, GPR18, GPR34, GPR82, GPRASP3, GPRIN1, GPRIN2, GPRIN3, GPX7, GRB10, GRB14, GRHPR, GRIA3, GRIA4, GRID1, GRIK5, GRIN2A, GRIN2D, GRK6, GSDMB, GSS, GSTA1, GSTM1, GSTM3, GTF2E1, GTF2F2, GTF2H1, GTF2I, GUCY1A2, GUF1, GXYLT1, GZMM, H4C12, H6PD, HABP4, HACL1, HARBI1, HCST, HDAC3, HDC, HDDC3, HDGFL2, HDGFL3, HDHD2, HDHD5, HDIP1, HDX, HEATR4, HEATR9, HECTD1, HECTD2, HECW2, HEG1, HES1, HES2, HFE, HHEX, HHIP, HIC1, HILPDA, HIRA, HIRIP3, HLCS, HLX, HMCN1, HMGN5, HMGXB3, HOMER2, HOMER3, HOXA1, HOXA11, HOXA13, HOXB2, HOXD1, HOXD10, HOXD11, HOXD9, HPDL, HPS3, HPS5, HRAS, HRCT1, HSCB, HSD17B14, HSD17B6, HSD17B8, HSDL1, HSF2, HSPA12A, HTRA2, HTRA4, HYCC1, IBA57, ICA1, ICA1L, ICOS, ID4, IDH3B, IDNK, IER5, IFFO1, IFFO2, IFRD1, IFT172, IFT27, IFT38, IFT43, IFT46, IFT54, IFT81, IFTAP, IGF1, IGF2BP3, IGFBP3, IGFBP5, IGFN1, IGSF10, IGSF5, IKBKE, IL12A, IL12RB2, IL15RA, IL17RC, IL18RAP, IL1R1, IL1RAPL1, IL20RA, IL20RB, IL33R, IL7R, IL9R, IMMP1L, ING1, INKA2, INMT, INO80C, INTS12, INTS2, INTS6, INTS9, IQSEC1, IRAG1, IRAK1BP1, IREB2, IRF2BP2, IRF5, IRF8, IRF9, IRGQ, ISYNA1, ITGA10, ITGA11, ITGA2B, ITGA5, ITGA8, ITGA9, ITGB7, ITGB8, ITIH5, ITPR3, ITPRIPL2, IVD, JAKMIP1, JAZF1, JDP2, JMJD4, JMJD6, JPH2, JRKL, JUN, KANK2, KAT5, KAT6A, KATNAL2, KATNBL1, KBTBD12, KBTBD3, KCNB2, KCND1, KCNH2, KCNJ11, KCNJ12, KCNMA1, KCNN2, KCNN3, KCNS3, KCTD1, KCTD2, KDF1, KDM2A, KDM2B, KDM3B, KDM5B, KDM5C, KDM5D, KDM6A, KDR, KHK, KIAA0040, KIAA0232, KIAA1217, KIAA1586, KIAA1614, KIF1C, KIF26B, KIF5C, KIFC3, KLB, KLF10, KLF11, KLF16, KLHDC10, KLHDC7A, KLHDC9, KLHL12, KLHL15, KLHL18, KLHL22, KLHL26, KLHL28, KLK1, KLRC1, KLRC2, KLRF1, KMT5A, KPNA1, KPNA7, KPTN, KRABD5, KRT23, KRTAP5-9, KRTCAP2, KSR2, KYAT1, L1CAM, L3MBTL4, LAIR1, LAMA2, LAMA4, LAMA5, LAMC3, LARP7, LAYN, LCAT, LCLAT1, LCT, LDAF1, LDAH, LDLRAD3, LEKR1, LEMD2, LENG9, LEPR, LETM2, LGALS9B, LHPP, LHX4, LIAT1, LILRB5, LIMD1, LIMS2, LIN37, LIN52, LINGO1, LIPE, LIPT2, LMOD1, LMTK1, LOC102724023, LOC102724594, LONP2, LOXL4, LRATD1, LRATD2, LRFN3, LRFN4, LRIF1, LRP1B, LRP3, LRP4, LRR1, LRRC17, LRRC20, LRRC36, LRRC39, LRRC47, LRRC51, LRRC61, LRRC70, LRRCC1, LRRIQ4, LRRN1, LRTM3, LSAMP, LSM11, LSM14B, LSM8, LTB4R2, LTBR, LUM, LY6G5C, LYPLAL1, LYRM1, LYRM7, LZTS2, MACC1, MACF1, MAEA, MAGIX, MAK16, MALRD1, MALT1, MAMDC2, MAML1, MAN1C1, MAP2, MAP3K1, MAP3K10, MAP3K12, MAP3K8, MAP4K2, MAP4K3, MAP4K4, MAP4K5, MAP7D2, MAPK11, MAPK12, MAPKAP1, MARCHF3, MARCHF7, MARCHF9, MARK4, MARS2, MASTL, MAT1A, MATR3, MB21D2, MBLAC2, MBP, MCAM, MCC, MCCC1, MCEE, MCF2L, MCF2L2, MCRIP1, MDGA1, MDH1B, MED10, MED11, MED12L, MED16, MED20, MED27, MED4, MEI1, MEIS2, MEIS3, MELTF, MEPCE, MESP2, MEST, METTL13, METTL18, METTL21A, METTL2A, METTL2B, MEX3D, MFAP3L, MFHAS1, MFN1, MGAM, MGAM2, MIA2, MICU1, MIER2, MIGA1, MINDY3, MINDY4, MIOS, MISO1, MISP3, MIX23, MKRN2, MKRN2OS, MLF1, MLST8, MMACHC, MMP11, MMP2, MMRN2, MNAT1, MOB1B, MON1B, MORC3, MORN4, MOSPD1, MOSPD2, MOSPD3, MPDZ, MPHOSPH10, MPP3, MPV17, MPV17L, MPZ, MPZL2, MR1, MRC1, MRC2, MRFAP1L1, MRPL10, MRPL43, MRPS14, MRPS26, MRS2, MRTFA, MS4A2, MSH2, MSH5, MSI2, MSL3, MST1R, MT1A, MTFR1, MTHFD2L, MTIF2, MTMR10, MTMR12, MTMR4, MTREX, MTRFR, MTURN, MTX3, MUC20, MUSK, MX2, MXRA8, MYB, MYBPC1, MYCL, MYCN, MYH11, MYL6B, MYL9, MYLK2, MYNN, MYO7A, MYOCD, MYRIP, NAA80, NAALAD2, NACC2, NAF1, NAGK, NAGS, NAIF1, NARF, NAV3, NBPF3, NBPF4, NBPF6, NCBP1, NCLN, NCOA3, NCOR2, NCR1, NCR3LG1, NDEL1, NDRG2, NEFH, NEGR1, NELFB, NELFCD, NET1, NEUROD1, NEXN, NFATC2, NFIA, NFIL3, NFS1, NFXL1, NGDN, NGRN, NHLRC1, NHLRC2, NHLRC3, NHS, NIBAN3, NID2, NIPAL2, NIPBL, NKAPD1, NKD1, NKIRAS1, NKIRAS2, NKX2-2, NLGN2, NLRC5, NLRP1, NLRP14, NLRP2, NLRX1, NMRAL1, NOAZFP, NOL10, NOL4, NOMO3, NOP53, NOSTRIN, NOTCH3, NOTCH4, NOVA1, NPAS2, NPAS3, NPIPB2, NPIPB9, NPLOC4, NPRL2, NPRL3, NPTX2, NPY4R, NRARP, NREP, NRG1, NRROS, NRXN1, NSMCE3, NSUN4, NT5C, NT5DC3, NT5E, NTMT1, NTN1, NTPCR, NTRK2, NUBP2, NUDT16L1, NUDT3, NUDT6, NUFIP1, NUFIP2, NUP153, NUP35, NUTM2B, NWD1, NWD2, NXN, NYNRIN, OARD1, OBI1, ODAD4, ODR4, OLFM2, OLFML2A, OLFML2B, ONECUT2, OR2A7, OR2W3, ORC3, ORC5, OSBPL2, OSBPL6, OSBPL9, OSGEPL1, OSR1, OTOGL, OTUB1, OTUD4, OXSR1, P2RX1, P2RX5, P2RX7, P2RY8, PAAF1, PABPC3, PAIP2B, PAK3, PALB2, PAMR1, PANK2, PANX1, PAPPA, PAQR7, PARP10, PARP11, PARP3, PARS2, PARVB, PATL1, PAX6, PCBP3, PCDH17, PCDH18, PCDH19, PCDH7, PCDHA10, PCDHA11, PCDHA12, PCDHA13, PCDHA5, PCDHA6, PCDHA7, PCDHA8, PCDHA9, PCDHAC1, PCDHB10, PCDHB11, PCDHB12, PCDHB15, PCDHB16, PCDHB2, PCDHB3, PCDHB5, PCDHB8, PCDHB9, PCDHGA1, PCDHGA2, PCED1B, PCGF6, PCM1, PCMTD1, PCNX1, PCNX3, PCOLCE, PCYOX1L, PCYT2, PDE11A, PDE1A, PDE1B, PDE6B, PDE6D, PDE7B, PDGFD, PDGFRA, PDGFRB, PDIA2, PDK1, PDLIM3, PDLIM7, PDP2, PDSS1, PDZD4, PEDS1, PEG10, PELI3, PELO, PER1, PET117, PEX11G, PEX12, PEX3, PEX6, PGAM2, PGBD1, PGF, PGM5, PGP, PGR, PHACTR3, PHC1, PHETA1, PHEX, PHF11, PHF13, PHF2, PHLDB2, PIAS2, PIAS3, PIERCE2, PIEZO1, PIEZO2, PIGH, PIGQ, PIGV, PIH1D2, PIK3C2G, PINX1, PIP4P1, PIWIL2, PKD2, PKN2, PKNOX1, PLA2G15, PLA2G4C, PLA2G4E, PLAG1, PLAT, PLB1, PLCB1, PLCL1, PLD2, PLEKHA3, PLEKHF1, PLEKHG1, PLEKHG2, PLEKHM2, PLGLB2, PLPP3, PLPP6, PLPPR2, PLSCR2, PLVAP, PLXDC1, PLXNA3, PLXNA4, PMF1, PNRC1, PODNL1, POFUT1, POFUT4, POGK, POLK, POLR1D, POLR2M, POM121C, PON1, PON3, POP5, POPDC1, POSTN, POU2AF1, PPFIA2, PPFIA4, PPIAL4H, PPIL6, PPL, PPM1J, PPM1L, PPM1M, PPP1R10, PPP1R15A, PPP1R1B, PPP1R35, PPP1R37, PPP1R3C, PPP1R9B, PPP2R1B, PPP2R2B, PPP2R5B, PPP3CB, PPT2, PRDM5, PRDM6, PREX2, PRF1, PRICKLE1, PRKCG, PRKX, PRLR, PRMT2, PRMT6, PRMT9, PRODH, PROSER2, PROX1, PRPF38A, PRPF6, PRPH2, PRPSAP2, PRR16, PRR5, PRSS16, PRSS21, PRUNE1, PRX, PRXL2B, PSEN2, PSMA2, PSMG3, PSMG4, PTAFR, PTAR1, PTCD1, PTDSS2, PTGDS, PTGER2, PTGIS, PTGR2, PTGR3, PTH1R, PTMS, PTPN1, PTPRD, PTPRE, PTPRM, PTPRO, PTPRS, PTRH2, PUDP, PWP2, PXDN, PXYLP1, PYCR2, PYCR3, PYGL, PYGO2, PYROXD2, QKI, QPCTL, QPRT, QRSL1, QSER1, R3HCC1, RAB12, RAB24, RAB34, RAB38, RAB3A, RAB3GAP2, RAB3IL1, RAB4B, RAB5IF, RABIF, RAI14, RAI2, RALGPS2, RANBP9, RAPGEF4, RARG, RARRES2, RASA1, RASD1, RASEF, RASGRF2, RASGRP3, RASGRP4, RASSF8, RAVER1, RBBP5, RBCK1, RBFOX1, RBFOX2, RBM12, RBM22, RBM23, RBM24, RBM38, RBM4, RBM43, RBM44, RBMS1, RBMS3, RBMX2, RBP1, RBP2, RBP5, RCBTB1, RCOR2, REC8, RECK, REEP1, REEP4, RENBP, REPS2, RET, RETNLB, RFESD, RFFL, RFTN1, RFTN2, RFX1, RFX3, RFX6, RGL1, RGL3, RGMB, RGPD1, RGPD2, RGPD3, RGPD4, RGPD5, RGPD6, RGPD8, RGS14, RGS17, RGS5, RGS7, RHBDD1, RHBDD3, RHBDL2, RHBDL3, RHOBTB1, RHOBTB3, RHOT1, RHPN1, RIC3, RIF1, RIGI, RIMS1, RIMS2, RIN1, RINT1, RIOX1, RIPOR1, RIT1, RITA1, RMP64, RNASEK, RNF122, RNF126, RNF14, RNF148, RNF166, RNF186, RNF220, RNF24, RNF25, RNF38, RNF4, RNF40, RNF8, ROCK1, ROCK2, ROM1, RORA, RP9, RPE, RPGRIP1, RPIA, RPL36A, RPP25, RPP38, RPRD2, RPS10, RPS28, RPS4Y1, RPS6KC1, RRH, RRN3, RRP7A, RSBN1L, RSPH4A, RTL10, RTL5, RTN4IP1, RUFY1, RUMY3, RUNX1T1, RUNX2, RUSC1, RXYLT1, SALL1, SALL2, SAMD10, SAMD4B, SAMD5, SAMSN1, SAP130, SARDH, SARS2, SART1, SAXO6, SAYSD1, SBF1, SBNO1, SCAF1, SCAF11, SCAND3, SCARA3, SCLY, SCN5A, SCN7A, SCN8A, SDE2, SDK2, SEC22A, SELENOW, SEMA3A, SEMA3F, SEMA4F, SEMA4G, SEMA7A, SEPTIN4, SEPTIN5, SEPTIN8, SERAC1, SERF1B, SERP2, SERPINA6, SERPINI1, SERTAD2, SFMBT1, SGCD, SGCE, SGSM3, SH2B2, SH2B3, SH2D1A, SH2D2A, SH2D4A, SH3TC1, SHARPIN, SHFL, SHISA4, SHLD2, SHLD3, SHROOM4, SIAH2, SIGLEC1, SIGLEC6, SIK2, SIN3A, SIPA1, SIRAL1, SIRT1, SIT1, SKI, SKOR1, SLAMF6, SLC11A1, SLC12A9, SLC13A2, SLC14A1, SLC15A2, SLC17A8, SLC18A2, SLC19A2, SLC22A15, SLC22A17, SLC23A2, SLC24A4, SLC25A10, SLC25A44, SLC25A51, SLC26A5, SLC26A7, SLC29A4, SLC2A10, SLC2A4RG, SLC2A6, SLC2A8, SLC35B4, SLC35E3, SLC37A2, SLC37A4, SLC38A10, SLC38A11, SLC38A6, SLC38A7, SLC39A11, SLC44A5, SLC45A3, SLC46A1, SLC47A1, SLC49A3, SLC4A2, SLC4A8, SLC6A16, SLC7A6, SLC7A7, SLC9C1, SLCO3A1, SLIT2, SLIT3, SLITRK5, SLX9, SMAD4, SMAGP, SMARCAL1, SMARCD1, SMARCD3, SMC5, SMC6, SMCR8, SMIM29, SMN2, SMURF2, SMYD2, SNAI2, SNAPC1, SNAPC2, SNAPC5, SNED1, SNIP1, SNRPN, SNTA1, SNTB1, SNTB2, SNUPN, SNX1, SNX11, SNX19, SNX22, SNX27, SOCS6, SORCS1, SORCS2, SOX12, SOX4, SOX5, SP100, SP140L, SP2, SP6, SPACA9, SPAG1, SPAG4, SPAG9, SPARC, SPARCL1, SPATA17, SPATA18, SPATA2L, SPATA6, SPATC1L, SPDYA, SPECC1, SPEG, SPIRE1, SPON1, SPON2, SPRTN, SPRY1, SPSB1, SPTBN5, SRC, SRD5A1, SREK1IP1, SRFBP1, SRGAP2, SRGAP2B, SRGAP2C, SRGAP3, SRPK2, SRSF10, SS18, SSBP3, SSBP4, SSC5D, SSNA1, SSPN, SST, SSTR1, ST3GAL5, ST8SIA1, STAB1, STAG1, STAG3, STAMBP, STAT2, STK10, STK32C, STK33, STK35, STOML1, STOX1, STRN, STRN3, STX18, STX4, STX6, STX8, STXBP2, STXBP5, SUDS3, SULT1C2, SULT2B1, SUPT3H, SUPT6H, SUPV3L1, SURF2, SV2A, SVEP1, SWI5, SYBU, SYCP3, SYDE1, SYK, SYNE1, SYNGR1, SYNM, SYNPO2, SYP, SYT10, SYT11, SYT13, SYTL5, TACC1, TADA1, TADA2B, TAF1B, TAF4B, TAF5, TAF5L, TAPBPL, TAPT1, TARBP2, TARDBP, TARS2, TAS2R10, TAS2R4, TAS2R43, TATDN1, TATDN3, TBC1D30, TBC1D3B, TBC1D8, TBCEL, TBKBP1, TBL1X, TBL1Y, TBX1, TBX2, TBX20, TBX21, TCAF2, TCAIM, TCEAL1, TCEAL4, TCEANC2, TCF21, TCF3, TCF7, TCF7L1, TCHH, TCIRG1, TCTN1, TDP1, TDRD1, TDRD5, TDRD6, TDRD9, TEAD1, TECTA, TEK, TENM2, TENM4, TERF2IP, TESK1, TESPA1, TET1, TFAP2E, TFPI, TFR2, TGDS, TGS1, THAP7, THEM6, THG1L, THSD4, THSD7A, THUMPD1, TIAM1, TIE1, TIGD2, TIGD5, TIMM22, TIMM29, TIMM8A, TIRAP, TK2, TLCD1, TLE6, TLK1, TLR1, TLR6, TM4SF20, TM4SF5, TM7SF2, TMC6, TMC7, TMCC1, TMED6, TMEM106A, TMEM115, TMEM119, TMEM125, TMEM134, TMEM140, TMEM150A, TMEM150B, TMEM150C, TMEM154, TMEM168, TMEM182, TMEM187, TMEM191B, TMEM192, TMEM198, TMEM203, TMEM216, TMEM219, TMEM229B, TMEM245, TMEM250, TMEM255B, TMEM267, TMEM273, TMEM39B, TMEM42, TMEM50B, TMEM51, TMEM52, TMEM60, TMEM88, TMOD1, TMOD2, TMPPE, TMPRSS6, TMSB4Y, TMTC4, TNC, TNFRSF11A, TNFRSF13C, TNFRSF18, TNFSF12, TNKS2, TNNC1, TNNT3, TNPO3, TNS1, TNS2, TNS4, TOB2, TOM1L1, TOP1MT, TOR1A, TOR1B, TOX2, TP53BP2, TP53I11, TPD52L2, TPH1, TPR, TPRG1, TPSB2, TPSD1, TPSG1, TRABD, TRAF1, TRAPPC13, TRAPPC2, TRAPPC2B, TRAT1, TRERF1, TRIM11, TRIM13, TRIM14, TRIM16, TRIM24, TRIM32, TRIM39, TRIM58, TRIM69, TRIM8, TRIP6, TRMO, TRMT5, TRMT61A, TRMT61B, TRNAU1AP, TRO, TRPA1, TRPM2, TRPM3, TRPS1, TRPV2, TRPV6, TSHZ2, TSNAXIP1, TSPAN31, TSPAN32, TSPAN4, TSPAN5, TSPYL2, TSSC4, TTC19, TTC27, TTC3, TTC32, TTC4, TTC7B, TTLL1, TTN, TTPA, TTPAL, TTYH2, TUBB6, TUT1, TXNL4B, TXNRD2, TXNRD3, U2AF1, U2AF2, UBA3, UBA5, UBA7, UBAC2, UBALD1, UBALD2, UBAP1, UBE2D4, UBE2E2, UBE2F, UBE2H, UBE2J2, UBE2O, UBE2R2, UBE2W, UBE3A, UBIAD1, UBP1, UBR3, UBR4, UBTD2, UBTF, UBXN2A, UCK1, UCK2, UGGT2, UNC119, UNC119B, UNC13B, UNC79, UNC80, UNC93B1, UQCC3, URI1, USF1, USP13, USP15, USP16, USP3, USP31, USP33, USP42, USP47, USP48, USP6, USP6NL, USP9Y, UTP3, UTY, VANGL2, VASH2, VAT1, VAV1, VCAN, VCF1, VEGFB, VEZF1, VEZT, VMA12, VMP1, VOPP1, VPREB3, VPS13C, VPS35L, VPS45, VPS51, VPS53, VPS72, VSTM2A, VSTM4, VSTM5, VWA3B, VWA5B1, VWF, WASF3, WASHC4, WBP1L, WDFY2, WDR19, WDR24, WDR25, WDR26, WDR44, WDR45, WDR5B, WDR6, WDR64, WDR75, WDR81, WEE1, WFDC3, WHR1, WIPF3, WNK1, WNT11, WNT5A, WNT5B, WNT9A, WRAP73, WTAP, WTIP, WWC2, WWC3, XKR6, XRCC1, XRCC4, YAE1, YARS2, YBX3, YJU2, YTHDF3, ZBED8, ZBED8L, ZBTB16, ZBTB26, ZBTB39, ZBTB4, ZBTB42, ZBTB44, ZBTB6, ZC2HC1A, ZC3H10, ZC3H7B, ZC3HAV1L, ZC3HC1, ZCCHC2, ZCCHC3, ZDHHC13, ZDHHC14, ZEB1, ZEB2, ZFAND1, ZFP37, ZFP69, ZFPL1, ZFR, ZFX, ZFY, ZFYVE16, ZFYVE9, ZIK1, ZMAT3, ZMAT5, ZMYM3, ZMYND15, ZNF121, ZNF140, ZNF143, ZNF154, ZNF155, ZNF16, ZNF200, ZNF208, ZNF213, ZNF222, ZNF223, ZNF24, ZNF25, ZNF260, ZNF267, ZNF275, ZNF280B, ZNF280C, ZNF286A, ZNF287, ZNF296, ZNF300, ZNF304, ZNF319, ZNF322, ZNF331, ZNF343, ZNF354C, ZNF382, ZNF391, ZNF396, ZNF404, ZNF414, ZNF428, ZNF432, ZNF433, ZNF454, ZNF467, ZNF468, ZNF469, ZNF473, ZNF48, ZNF486, ZNF487, ZNF492, ZNF503, ZNF512B, ZNF518B, ZNF521, ZNF524, ZNF536, ZNF555, ZNF574, ZNF576, ZNF581, ZNF584, ZNF587B, ZNF597, ZNF598, ZNF614, ZNF616, ZNF628, ZNF652, ZNF667, ZNF670, ZNF672, ZNF677, ZNF684, ZNF687, ZNF689, ZNF699, ZNF71, ZNF714, ZNF730, ZNF732, ZNF772, ZNF777, ZNF780A, ZNF784, ZNF787, ZNF792, ZNF805, ZNF813, ZNF850, ZNF860, ZNF878, ZNF93, ZNG1A, ZNG1C, ZNHIT6, ZNRF2, ZP3, ZSWIM1, ZUP1
